Paper: PMC8096467
Gene lists read by software from the paper's tables and supplementary files (Rummagene). Names were converted to human gene symbols, whatever the organism studied; row order is not kept.

Column: hs9-5-e563-s002.xlsx-Full_dataset-Gene; hs9-5-e563-s002.xlsx-Summary-Gene
Genes (45): ADAM30 ADAMTS3 ADARB1 ARFGEF3 BNIP2 CACNA1D CASP2 CCND3 CHD2 CNOT9 COL27A1 COQ5 CSMD2 DES EXD3 FNDC3B FZD6 H4C12 HLA-B HLA-C IARS1 IL6ST JUP LATS2 LRP2 MASP1 MSH6 MYO3A MYOT NFASC NFATC1 OR51E1 OR52N1 SETD2 SLC49A3 SLC6A5 SORL1 SOX11 SRRM4 TCF3 TET2 TMEM245 TMPO TP53 ZNF134
